Gene lists read by software from the paper's tables and supplementary files (Rummagene). Names were converted to human gene symbols, whatever the organism studied; row order is not kept.

Genes (185): FLT3 CLK4 CAMKK1 HCK DMPK ROCK1 SGK2 FGFR3 TNK1 TTBK2 SRPK1 ULK1 PLK2 PTK2B MAPK8 PAK3 FGFR4 INSR PAK2 MELK DSTYK RIPK2 MYLK3 STK11 NEK11 TAOK1 SIK1 ITK LATS2 PAK1 CSNK1G2 ULK2 TSSK2 DYRK2 TNK2 NTRK2 LCK IRAK4 AXL PASK PIM2 STK26 NTRK1 CSF1R LIMK1 VRK1 MKNK1 RPS6KA1 WNK1 BLK PAK6 RAF1 MAP2K2 DCLK1 NEK3 MKNK2 FGFR2 STK33 TTBK1 HIPK3 PLK1 ZAP70 WNK2 CAMKK2 JAK1 TBK1 RIPK3 GRK1 CHEK2 ALK MARK1 FYN IGF1R RPS6KA6 GRK3 NEK5 EGFR MARK3 ROCK2 EPHB3 CSK ARAF MAP2K6 EPHA8 CLK2 SIK3 BMPR2 GRK2 MAP2K1 MUSK EPHA2 CLK3 PIM3 MAP3K1 PIM1 NTRK3 TLK2 MAP3K3 BTK HIPK4 STK16 NEK2 MAPKAPK3 PAK5 TGFBR2 AKT2 PLK3 MAPKAPK2 TESK1 PRKX MAPK9 CDC42BPG MAP3K2 EPHA6 NEK1 DAPK1 GRK6 LRRK2 SYK SIK2 CLK1 GRK7 DYRK4 MAP2K3 SGK1 SRMS CHEK1 EPHA1 MAP2K4 NEK4 EPHB4 AKT1 WNK3 GRK4 EPHA7 NEK6 HIPK2 BRSK1 DYRK3 EPHA5 DAPK2 FGFR1 MARK4 FGR TEC EPHA3 TNIK TLK1 LYN NEK9 NEK7 VRK2 NDP JAK2 ABL1 EPHA4 WEE1 PTK6 LATS1 DCLK2 NLK TXK CAMK4 DDR2 DDR1 RPS6KA3 EPHB1 IRAK1 JAK3 ULK3 TYK2 BRAF AKT3 EPHB2 BRSK2 RET RPS6KA2 DYRK1B GRK5 SRPK2 MAPK3 MAPK10 FER HIPK1 PAK4
Column: elife-24502-supp1.xlsx-Summary-Supplementary_File_1_Activity_of_ID-8_against_a_range_of_338_protein_kinases
Caption: kinome inhibition map in Figure 1c (for the complete results of the screen, see **Supplementary file 1**)  Activity of ID-8 against a range of 338 protein kinases.Assays were performed as described in Materials and methods. The table shows percentage of activity relative to control at a 10 μM concentration of ID-8, along with IC50 (M) values for positive control compounds

Genes (9): DYRK1B CLK1 DYRK4 PIM1 DYRK3 DYRK1A CLK2 CLK4 CLK3
Column: elife-24502.nxml--Kinase
Caption: values for a subset of these kinase targets, using the same 33P incorporation assay (**Table 1**)  IC50 values for ID-8 against a selection of kinases.Ranks are given based on the original screening data presented in Figure 1B and Supplementary file 1. NC = an IC50 value could not be calculatedDYRK1BDYRK1APIM1GSK3aCLK4GSK3bCLK1CLK2DYRK3DYRK4CLK3

Paper: PMC5656431
